Source: Rummagene, which extracts columns of genes from supplementary tables. Genes are given as human symbols even where the study used another organism, and not in the table's order.

Genes (5): CD27 CD4 CD44 CD8A NCR1
Column: fimmu-16-1714457.nxml-Table_1-Marker

Paper: PMC12819209
